Paper: PMC5996730
Gene lists read by software from the paper's tables and supplementary files (Rummagene). Names were converted to human gene symbols, whatever the organism studied; row order is not kept.

Column: main.nxml--Enzymes
Caption: data set shows the CYP450 enzymes and MGSTs activities in individual human liver microsomes (**Table 1**)  CYP450 enzymes, MEH, and MGSTs activities in human liver microsomesCYP1A2CYP2A6CYP2B6CYP2C8CYP2C9CYP2C19CYP2D6CYP2E1CYP3A4MEHMGSTs
Genes (10): CYP1A2 CYP2A6 CYP2B6 CYP2C19 CYP2C8 CYP2C9 CYP2D6 CYP2E1 CYP3A4 EPHX1
